Paper: PMC12390017
Source: Rummagene, which extracts columns of genes from supplementary tables. Genes are given as human symbols even where the study used another organism, and not in the table's order.

Column: vetsci-12-00719.nxml-Table_2-Investigated_Marker
Genes (10): CAT CFH HMOX1 IL17A NFKB1 PRDX2 SMURF1 SOD3 TLR4 TMED1
